Paper: PMC5249071
Gene lists read by software from the paper's tables and supplementary files (Rummagene). Names were converted to human gene symbols, whatever the organism studied; row order is not kept.

Column: pone.0168601.s004.xlsx-Sheet1-Locus
Caption: We selected SNPs (**S2 Table**)  Single nucleotide polymorphisms list.This list includes the final list of 70 SNPs used in the modeling.(XLSX)  Click here for additional data file
Genes (57): ADAM29, AP4B1, AQP4, ARHGEF5, ARRDC3, ATF7IP, BABAM1, BARX2, BRCA2, CCDC88C, CCND1, CDCA7, CHEK2, CHST9, EBF1, ELL, EMID1, ESR1, FGFR2, FOXQ1, FTO, HNF4G, INHBB, ITPR1, KCNN4, KLF4, LGR6, LSP1, MAP3K1, MDM4, MED13L, MLLT10, MRTFA, MYC, NRIP1, NTN4, PAX9, PDE4D, PEX14, PRC1, PTHLH, RAB3C, RAD51B, RALY, RANBP9, SLC4A7, STXBP4, TAB2, TCF7L2, TENT5A, TERT, TET2, TGFBR2, TNP1, TOX3, ZMIZ1, ZNF365
